Paper: PMC9449932 (part 2 of 2)
Gene lists read by software from the paper's tables and supplementary files (Rummagene). Names were converted to human gene symbols, whatever the organism studied; row order is not kept.

Column: 41392_2022_1156_MOESM2_ESM.xlsx-Table_6-Table_6_The_Ubiquitin_E3_ligase_library
Caption: mock infection (M) for global ubiquitinomic and proteomic analyses using mass spectrometry (MS) (Fig. **1**)  Supplementary Tables
Genes (232): MSL2 RNF25 KCNRG PHF7 ASB7 TRIM69 WSB1 SPOPL TRIM59 KCNB2 RFWD3 ZBTB35 SPSB3 FBXO30 KLHL4 PJA2 RNF170 RNF40 RNF13 ARK2C TRIM22 RNF152 NSMCE1 KLHL20 TRIM60 FBXO3 ARIH2 KLHL7 RNF38 BIRC2 RAB40AL FBXL5 FBXL7 ZBTB26 MNAT1 SIAH1 AREL1 KBTBD8 BTRC MGRN1 RNF14 SMURF2 RNF32 ZBTB49 RFPL4B CGRRF1 MKRN3 ANKIB1 RNF122 MARCHF5 ASB8 ZFAND4 RNF214 WDSUB1 RHOBTB1 CCIN VPS8 UBE3A KLHL23 STUB1 ZBTB37 TRIM23 ZBTB25 ZFAND5 RBX1 KBTBD3 RNF133 CBLL2 IVNS1ABP CBLL1 CCNB1IP1 DZIP3 RNF182 BTBD8 KLHL15 FBXL4 KCNA10 TRIM34 HERC3 KCTD9 RNF11 KCTD21 ZBTB43 FBXW2 MARCHF8 ENC1 BMI1 ASB6 FBXO34 KLHL24 ZBTB8A CBLB ZBTB18 RNF167 KCNA1 KLHL28 WWP1 ABTB1 KCTD1 ZBTB14 DTX4 BTBD10 LGALS3BP ZBTB6 RNF26 RNF34 RNF220 FBXL12 PCGF1 KCTD4 GMCL1 BTBD9 KCTD16 SOCS4 PEX12 WWP2 FBXO22 UBE4B TRIM37 RNF138 RCBTB2 SOCS6 TNFAIP1 KLHL3 FBXL2 TNFAIP3 ZBTB21 RNF183 UHRF2 XIAP TRAF6 ZBTB24 MKRN2 BRAP RABGEF1 KLHL6 RNF4 KBTBD2 KCTD7 KLHL27 ASB3 FBXO32 TRIM68 VHL HERC4 MARCHF1 KLHL8 RNF20 RNF186 FBXL3 RNF19A ZBTB48 SOCS5 MYLIP CNOT4 ZBTB39 KCTD6 KBTBD7 BIRC3 PRPF19 FBXW7 ASB13 BTBD3 TRIM6 PCGF5 FBXW11 RAB40C RNF181 MDM4 RNF146 PEX2 TRIM52 SOCS3 DDB1 FANCL VPS41 SOCS2 FBXL20 KCNS3 RAB40B RNF41 FBXO8 KCTD20 SPOP RHOBTB3 PCGF3 RNF2 RNF24 PRKN ZBTB44 RNF141 KCTD10 MID2 FBXO6 TRAIP TRAF5 BARD1 BFAR RNF125 BACH1 RSPRY1 RNF148 ITCH ZBTB9 ZBTB2 TRIM38 RNF6 ASB9 SPSB1 ZFAND6 UNKL KCTD14 KCNA6 RNF185 G2E3 WSB2 FBXO38 TRAF4 TRIM13 RLIM KLHL22 ZBTB5 MKRN1 TRIM2 UBE3C PPIL2 ZFAND3 TRIM39 HECTD2 DPF1 TRIM21 GAN
